Paper: PMC4215287
Source: Rummagene, which extracts columns of genes from supplementary tables. Genes are given as human symbols even where the study used another organism, and not in the table's order.

Column: jmedgenet-2014-102554.nxml--Gene
Caption: X-linked mode of transmission (table 1). We detected certainly causative mutations in 26/106 patients (**table 2**)  List of all causative/possibly causative mutations identified in our cohortDYRK1ADYRKA1GRIN1MED13LRAI1SHANK3SLC2A1SYNGAP1TCF4ATRXCUL4BDMDFMR1HCFC1; (ATRX)IL1RAPL1IQSEC2KDM5CMAOAMECP2PHF8; (DOCK8)SLC9A6SLC16A2SLC2A1; (ANKRD11)NLGN3PQBP1
Genes (21): SLC9A6, SLC16A2, DYRK1A, KDM5C, SLC2A1, DMD, GRIN1, CUL4B, MECP2, ATRX, NLGN3, MED13L, PQBP1, SHANK3, MAOA, IQSEC2, IL1RAPL1, TCF4, SYNGAP1, FMR1, RAI1
